Source: Rummagene, which extracts columns of genes from supplementary tables. Genes are given as human symbols even where the study used another organism, and not in the table's order.

Genes (337): ANO1 SEC16A SCD CCDC50 EFHD1 NEBL HNRNPH2 FGFR4 FAM234B PSMB8 UBALD2 CLCN7 TSTD1 SPCS1 COL1A2 PKN1 SMC4 COX7C APOC1 MT1E RPS11 AFF3 CAP2 KIF12 PYCARD SELENOP H4C8 TMEM176B PERP SUGP2 MCCC2 ABCC12 CBX3 NDUFB4 MYB PRDX3 GLO1 TOB1 FAM107B ALDH3B2 CRISP3 HK2 BEX4 GSTM3 SLC7A8 H2AJ LONP2 SUMO3 EIF3G USP14 ERBB2 SLC38A1 VCP TMED10 REEP5 CHCHD2 TCEAL4 CMBL AQP3 SUMF1 CLTC RCN1 IER3 GRB2 SERPINA3 GNL3 PDHA1 RBM24 NHERF1 ZNF652 ESR1 ATP6AP1 BAG3 POLR2K SLITRK6 ARHGDIB ATP6V0E1 TMEM254 HEBP1 RBM47 PDCD4 PIP HSPA1A SELENBP1 MB ALDH9A1 TMEM14B S100A9 RAB5B MYL12B RPS28 COX7B FKBP4 GOT2 PRR15 DBI CRISP2 YWHAZ CFB ADIPOR1 TMED2 CTDSP1 VDAC1 CIAO2A SERP1 ATP6AP2 KIAA0040 ACLY ECI2 BAG1 ELF3 IFI6 C17orf58 MAGED2 NBR1 RERG GSE1 C18orf32 DIO1 MLPH ATF4 CISH CALR IQANK1 NIBAN2 TFAP2C RAB8A CYB5R1 VTCN1 COPS9 PPDPF CNBP HSBP1 HLA-E SARAF TTC39A EEF1B2 TMED4 CYB5R3 NQO1 PTMS RNPEP HES1 RBFA TYMP RAB11FIP1 DNAJC1 BLVRA COL3A1 SENP2 SLC35E2B PEBP1 TCEAL3 MUC19 BLVRB CDH1 EEF1G MORF4L2 BCL2 CAPRIN1 TRA2A TTC36 DNAJA4 EIF4A2 MDM2 NEDD4L PTPN1 PPT1 IFI27 COASY PLEKHD1 FLNB LTAP1 PCBP2 YPEL3 NPC2 PARD6B SOCS2 LRIG1 MRPL36 UGCG ENY2 APLP2 APOD TAX1BP3 PPFIA1 SLC50A1 SCUBE2 DDR1 OCIAD1 MAL2 IRX3 ADIPOR2 MRFAP1 RHOB TMEM101 KCTD3 GSTO1 AMFR IL6ST MYOF TMEM150C OBSL1 CANX C6orf141 OST4 TFF1 COX17 PRDX1 PIGT GNPAT ECM1 CTTN TC2N ANKRD30B SMOC2 SMS PLEC SPINT2 STC2 LAPTM4B CHTOP UBE2H ALDH2 PPIB SEC61G B4GALT1 HLA-C S100A6 NDUFS2 NDUFB3 SUB1 CXCL14 SLC35E3 CALM1 MT2A MAPT ZNF24 PLEKHB2 NAT1 UNC13B RAB6A ACADSB CDC50A MPC2 SFXN1 SKP1 CD44 TSC22D1 ELAPOR1 RALY D2HGDH SRARP MRPL23 PRLR GABARAPL2 VIM TLE3 HLA-F CEBPB IFIT1 IFI30 PREX1 FOXA1 PEA15 NDUFA1 ELP2 LGALS1 DBNDD2 UNG EIF4G2 CCND1 TMEM59 SAP18 MAZ TCEAL1 TMCO1 FBXW5 TMC4 CD9 RGL2 UBE2D2 MAB21L4 LAMB2 HSPB1 GLUD1 ADIRF ARF1 GLUL AZGP1 HACD3 GOLM1 LRBA MMP11 PLGRKT SPARC NDFIP1 PDLIM1 COX14 PPP1CA TFF3 PPP2R5A SERHL2 LYZ IRF1 COA3 SLC39A6 DSP GNAS RPS3 TM9SF2 HSPD1 ABCC11 NENF ALDOA IRF6 ATP5IF1 MGST1 SIAH2 CREB3L4 SGK3 STRAP NPEPPS SSR1 ANXA9 ERBB3 PTGES SDHC MESP1 ITPR1 CRACR2B IGFBP2 CCDC47 SEPHS2 TSPAN6 PGRMC1 PISD
Column: 42003_2024_6814_MOESM4_ESM.xlsx-Supplementary_Data_1-genes

Genes (1030): BUB3 PARD6B GINS2 PTGES3 PISD SMOC2 GPNMB C6orf141 IQANK1 HMGN2 NCOR2 GNL2 HMGB3 TIPRL HRAS PDIA3 SOX13 DSG2 TPM2 ASCL2 BOP1 TMED2 PRDX5 ANAPC16 CITED2 KCNK15 TFF3 FASN SAT2 NPNT EFHD1 CKS2 EXOC2 SCGB2A2 CNOT8 HLA-DPA1 TMEM183A SOD1 CAP2 ATG12 PTGES DHRS3 MRPS24 SERINC2 CKAP4 C1QC TRMT112 PPT1 FCGRT PLPBP PCBD1 SMS CTDSPL DCN RNH1 ISOC1 TALDO1 IP6K2 EPB41L5 ACVR1B CYC1 H2BC21 EIF1B SUSD3 KCTD3 LDHB AGR2 PLEKHF2 COQ8A ANXA6 SERPING1 BCL7C PRLR CAVIN1 CMTM8 GDF15 KCNMA1 STT3B NAA38 A2M UBE2G1 MYL9 ERLIN2 GFUS LSM3 SHISA2 CTNNA1 CEBPB BMERB1 HK2 RHPN1 MT1X TAB2 WFDC2 ALDH3B2 TTLL12 ABCA2 HNRNPH1 C1QBP NUSAP1 PI4KB PRKACB SLC25A6 MYOF COL5A1 MGMT ALDOA REEP5 C18orf21 CABLES1 NMRAL1 CMBL TROAP CGA SERPINH1 HES1 MYL12A PCNA HAX1 TC2N NDUFS6 HTRA1 MZT2A SPTSSA RERG TSPO TAP2 ANP32E MAPK9 COL6A3 CHTOP MUC5B RBM24 PDE4DIP GALE NLRC5 KIF22 TFAP2C SLC25A11 TAX1BP3 MYBL2 RMND5B BANF1 C17orf58 MXRA5 AHSA1 GRB2 IARS2 CMC1 ZFTRAF1 PSMB1 TNRC18 RPS4X MRPS17 ELK4 HSPA1B SLITRK6 VAPA AGL ARF5 UBE2H MDM2 GFRA1 GBP4 ATP5MC3 IGFBP2 FUOM TMEM150C HEBP2 RPRD1A RAMP1 ANXA5 GABARAP CRAT ANO1 AP3S1 BAG1 ZNHIT1 PTPN23 HLA-DQA2 ZBTB7B ABCC12 RBM47 EXOSC4 SCNM1 SCUBE3 AIDA PLEKHH3 CD14 IER3 CDKN1A CSDE1 IFI27 SYNCRIP SLC7A8 FCGR3A VAMP5 TSPAN1 NEU1 HEBP1 ATP5MC2 HLA-F SPP1 BTG2 TYMP NUFIP2 RAB3IP RAB13 TMED3 NUCKS1 SLC39A11 SP3 STC2 WARS1 GLUD1 SQLE DDX56 STIP1 ZBTB4 APOL3 CCDC50 PLEC MDM4 UBE2C USP14 APOD THBS2 PPP2R5A RALY PSMB8 ADIPOR1 RCC2 FCER1G PTTG1 D2HGDH COX7A2 HIF1A H2AZ2 COL1A2 DCPH1 MMP14 FLNA SLC52A2 EIF4G2 LGALS3 PNPLA2 MAPT BCL2 CNN2 RPS27L TPM1 RHOB S100A10 CCT2 MAF1 SEC24D XAF1 CAPS PALLD MAPKAPK2 PDRG1 MCRIP2 MAGED2 TOMM7 ARHGDIB COL9A2 NAA10 COMMD5 SELENBP1 PLXNB1 NIBAN2 CDKN1B VEGFA RBFA NDUFS2 CCDC47 ATP6AP2 LAGE3 CERS2 G3BP1 COPS9 TUFT1 FDPS TSC22D1 SFRP2 CFB TRA2A BCAS2 CCT5 BAMBI MTX1 SLC4A8 C12orf57 POLR2I AQP3 CCT6A CSTA CLDN7 SIL1 CHCHD10 RPL26L1 MDK FKBP10 SNX9 PHGR1 SUB1 CLINT1 AGR3 C8orf82 BRD8 THY1 MMP9 CPSF1 SPAG7 S100G CRISP3 SLC25A5 GSTP1 SMYD2 TXN HSF1 DHX30 UBE2B S100A14 MRPL22 H2AJ STMN1 SYAP1 EZR MGAT4B PLXNA3 PYCR3 HLA-DQB1 ERBB3 EPRS1 ITPR3 CPNE1 STUB1 EEF1D RAP1B MAN1B1 UBALD2 SLC44A1 PLOD1 PMP22 CBX4 GALNT2 MAP1LC3A CD164 RIMS4 LSM4 PPP1R16A KIFC2 SNRPE HNRNPF SLC25A4 PFKFB3 PARP10 MMP11 LUM HNRNPA0 NDRG1 SRRM2 NDUFS5 ACADSB PRRC2C PDCD2 ABHD2 APOL2 CAST VDAC1 H1-0 TACSTD2 VMP1 IL32 ACSF2 RAB6A ZNG1E CD99 RPL5 CKS1B IRF1 SEC22B PIEZO1 ANKRD30B METTL26 TXNL4A RIN2 DNAJC1 GNB4 ATP2A2 HES6 SHARPIN RNASET2 MRPS21 TMED9 HLA-DPB1 IER3IP1 NVL TUBA1C MRPL55 DEK CXCL9 MACROH2A1 HSPA4 FBN1 IRX3 ATF4 SPAG6 EIF4A1 FAF2 CD52 SCRIB CCT3 SLC39A6 PIM3 BPNT2 PPA2 EXOC1 KLF10 RBBP7 PLEKHD1 SRGAP2 RAB11FIP1 B4GALNT4 COMP ZG16B MCM4 DDR1 RPRD2 NINJ1 VPS72 HP1BP3 IMPDH2 MRPL23 ID3 PIP SMC4 SCGB1D2 H2AC19 HSPA8 TUBB4B NDUFB6 NEBL B4GALT1 SUMO1 MTLN UBE2F DHCR24 MIDN ESPN TP53INP1 RNASEK CACYBP MCM7 METRN ENSA TPGS2 KLHDC7B UBP1 TTC39A MACROD1 PAICS LRATD2 DNPEP TYROBP CNOT2 LSM5 PANK3 BGN ADIRF IRF7 SGK3 EMG1 SUMO3 EIF4A3 GADD45B CCL5 NSMF PDLIM1 ITGB5 PPP1CA GAR1 RAD21 CEACAM6 TAP1 PPID UGCG SLC39A4 ATP2A3 SLC7A2 MAZ SRM BLVRA ADAM15 SMUG1 WDR83OS SRP9 GGCT IRF6 TGM2 SLC39A1 DEGS1 SRA1 CPB1 SEPHS2 DYNC2I2 ISLR LONP2 PSMB4 BROX SREBF1 NPEPPS TFDP1 ARPP21 CIAO2A NNMT APOC1 DTYMK HIPK1 RHOT2 ACAA1 MEAF6 JTB DDIT3 PLP2 BRF2 CNOT6 S100A9 TRAPPC1 PDCD4 UBE2I CLSTN1 ARL6IP1 ITPR1 CTDSP2 CDH1 CHLSN SH3BGRL WASHC5 CDK1 CDK2AP1 P4HA2 FAM177A1 HLA-C SELENOH PHF10 ACTN1 TOMM5 SIX1 PHPT1 TNFSF13 TIMM17B UBE2S MCL1 HECTD1 PSD3 SIVA1 THOC3 CCDC57 AFF3 SHC1 CD82 PVALB EEF1G ICA1 MYO1C CTSC RRM2 ARL8A SNAPIN TCOF1 FBN2 PDIA4 CPNE7 ZNF652 TRAF5 RAPH1 C12orf75 HMGN1 PPFIA1 LAPTM5 PIGT KRT7 SSNA1 ELAPOR1 SACK1H KDELR2 ELF3 PGK1 MYB LRRC14 SF3B4 FARP1 COL6A2 CST1 ZNF217 TRIM28 POGZ MYC GORASP1 NBEAL2 PREX1 KDM4B AAMP ITPRIPL2 NAT1 UFM1 NDUFB10 ECM1 TOP2A TIMP1 LMNB2 SCUBE2 PRELID1 APOL6 GOLGA7 HSPE1 ATP9A SLC27A3 SULF1 EIF6 PTK7 AGRN CTSK CRTAP C8orf33 PTP4A2 BAG3 SNX22 PLEKHS1 GASK1B ATAD2 EMP2 VSTM2A TGIF1 LTO1 HSPH1 CTSH KIF5B EVL FCMR POSTN PERP SEC61G RPL26 TEAD2 LSM7 FADD PITX1 SERPINA3 TUFM BOLA2B CCT8 CD59 TSPAN13 CAND1 TXNDC17 GOLPH3L MARVELD1 DCAF10 BMI1 GOLM1 HLA-DQA1 C1orf122 MCCD1 CIAO2B NDUFC1 STS COLEC12 IFIT1 PRDX1 NUAK1 ADORA2A WIPI1 CARD19 ANP32B NET1 PTPRF MYCBP POMP PARP14 HDAC2 CEBPD EIF2D NEK7 DDX41 ATP5PF FLNB HMGB2 PEBP1 UQCRH CHRD REPS2 HLA-DMA C19orf33 CHD3 EMC6 RNASEH2C H2AX ARL6IP4 WNK4 VTCN1 SH3GLB2 PPP1R15B COMMD3 COL12A1 FGFR1 TPBG HLA-DRB1 TMEM101 LGALS1 DEGS2 TCEAL1 BOD1 PSMA2 IL20 ESR1 TMEM258 PPP3CA PSMD4 YPEL3 SMARCA5 FAM107B OBSCN TUBA1A HES4 NPDC1 TYMS CXCL14 CD55 BCAS4 RACGAP1 SLC1A5 C3 ATP1A1 CSE1L MBD2 NME3 HGH1 DIO1 ROCK1 H2AZ1 LMCD1 ISOC2 SELENOM NEDD4L GPAA1 MYO6 IFT122 ECI1 PMPCA CCNG2 LSP1 PLEKHB2 MCCC2 ACTA2 SEC31A SRARP EPPK1 HNRNPA1 SMAD5 MRPL18 HERPUD1 GTF3A CISH EIF4B NTHL1 EMD IFI30 CRACR2B NHERF2 LAMTOR2 SCAP PRRC1 RPA3 RND1 KDM5B FCGR3B WBP1 GOLGA4 ST14 GNG5 PAXX SNX3 PIP5K1A COL1A1 HLA-DRB5 SIGIRR COL5A2 SNRPD1 PSMB6 TAGLN2 XAB2 COL18A1 NHERF1 LAMB2 SEM1 NEURL1 ZCCHC10 PLPP2 CXXC5 TFF1 MXD3 RTN3 LMNB1 PYDC1 CORO1A PUF60 NDUFS8 NR4A1 COL6A1 EMC4 CYBA ASS1 BIRC5 NSD3 C1QB RAB21 PSMA7 GNB2 POLR2B ADA2 WIPI2 C1QA SIAH2 NME4 ATIC HADH ANXA9 SLC38A2 ESRP2 COMT VIRMA RANGAP1 PTK2 TAPBP TCIM FAM234B UQCRC1 C1orf35 DGAT1 GALNT10 MGST1 ANKHD1 CIMAP1B UBE2D3 RNPS1 HLA-E IL1R1 RABEP1 SNRPF MUC19 RHOH FOS RAN VWA1 LTAP1 TMEM141 PPP4C SCD TOMM20 PRPF8 DBNDD2 TMPO CNIH4 MAP4 SRCAP SCARB1 PRDX6 TPCN2 BNIP3 UBE2D2 PFKL OSTC CLU APH1A TMEM176A CLTB NDUFAF3 DBI RNPEP TK1 PRPF40A ZNF703 DAAM1 HMGB1 TBC1D9 ALDH2 CDH11 ARHGAP32 E2F1 PRMT1 CYCS THBS1 UBE2E1 EDF1 NDUFB3 MAPK3 TOP2B N4BP3 RNASE1 UXT RBM3 CRISP2 PAGR1 ETNK2 PDCD6IP LLPH ERAP1 SRP54 TNFRSF12A CCNI CYB5D2 TCF25 MT1E SERHL2 CDC42SE1 ACAT1 MOB2 SLC19A2 SERPINA5 SMAD3 SRP72 MXRA8 VDAC3 XPO6 HTRA3 ITGB2 CARHSP1 ABCC11 CYP4B1 CTNNB1 HNRNPAB WTAP USO1 BHLHE40 HLA-DMB TP53I11 PPP1R14B DNAJC15 TCF3 FGD3 GSTM3 LYZ AGPAT2 ERGIC3 BLOC1S1 MAN2B1 EPS8L2 TMEM256 DNAJA1 PKP3 MROH1 MAB21L4 VPS28 PAM16 RNASE4 IL6ST PSMB9 GSDMD HSPD1 TPX2 AFDN SOCS2 LNPEP PDLIM7 DYNC1LI1 PMVK MT1G YWHAE POLD2 BRINP3 SLC2A4RG AZIN1 WWP1 ECE1 ATP5MK TMEM165 PROM2 SFPQ LDLRAD4 LARS1 NHP2 ADGRG1 ADIPOR2 TCP1 TSPAN15 COL2A1 SNCG PSMC3 NAPRT UNG NUP107 NAIP TAGLN NIPSNAP2 IKBKE SLC12A7 LARP1 TPRN LRRC26 MESP1 CTPS2 CENPF PYCARD MKI67 PFDN2 AEBP1 APOL1 SH3GL1 RMND1 ZWINT ABCC5 LYPLA1 SF3B5 SLC25A3 PGRMC1 PDXK DYNLL1 MIEN1 SRD5A3 LEMD3 HNRNPR CALD1 BAIAP2 ARRDC3 LAPTM4B COASY AUTS2
Column: 42003_2024_6814_MOESM6_ESM.xlsx-Supplementary_Data_3-genes

Paper: PMC11393357
